Gene lists read by software from the paper's tables and supplementary files (Rummagene). Names were converted to human gene symbols, whatever the organism studied; row order is not kept.

Genes (7): CTRB2 DRD1 MYH6 MYL4 OLIG1 OLIG2 PRSS1
Column: supplemental_table_1_bbac158.xlsx-human_Zscore-Description; supplemental_table_1_bbac158.xlsx-human_Tau-Description; supplemental_table_1_bbac158.xlsx-human_Tsi-Description; supplemental_table_1_bbac158.xlsx-human_Gini-Description
Caption: brain basal ganglia subregions from the 3.22–3.30 SDs by the flat Z-score (Figure 2D, **Supplemental Table S1**)  Click here for additional data file

Paper: PMC9487600
